Source: Rummagene, which extracts columns of genes from supplementary tables. Genes are given as human symbols even where the study used another organism, and not in the table's order.

Genes (61): PDZD8, PYCR1, MLXIP, ISCU, GCLC, HAX1, MYC, PLA2G4B, CAPN2, NADK2, OXCT1, POLRMT, SLC25A6, ATXN3, PPOX, PRIMPOL, MRPL32, TFRC, MTHFD1L, ATP5F1C, VRK2, WDR35, MTHFS, MSTO1, ACAD11, NDUFAF7, GCLM, PPM1K, BCL2, LONP1, D2HGDH, TIMM23B, PYCR2, NBR1, ASS1, ACADSB, LIAS, KAT2A, CALM2, GPT2, ACP6, PRELID3B, MCUR1, MTHFD2, PHYKPL, MARCHF5, SLC25A37, GK, OGT, TIMM44, SLC25A36, COA1, SLC25A29, TK2, SQSTM1, SLC27A1, IMMP2L, FLCN, PRNP, PCK2, SHMT2
Column: DataSheet4.xlsx-ONC201_GO_UP-Mitochondrial_Transcripts
Caption: Click here for additional data file

Genes (988): THOC2, UBN1, ABRAXAS1, TSHZ1, CCDC174, NDUFAF7, EIF3M, KARS1, CPNE2, PCDH1, C2CD2, RAB3IP, SSR2, MAML3, TAB3, UBA3, ENOSF1, RBM5, YPEL5, POLI, ASS1, RPGR, ASNS, WARS1, PALS2, RNF6, GOLGA8A, BRWD1, AKTIP, RELN, PPP1R15A, ATOSA, TMX3, CCNH, SLFN5, TPD52, FAM107B, ZNF664, USP25, PITX1, ELP2, PRRC1, VPS26B, MKNK2, ENOPH1, SLC38A2, TOX4, SMOX, ARHGAP26, CFAP263, SCFD1, GOSR1, SETD4, IDE, SLC35E2B, YTHDF3, EXOC1, KLF4, ZBTB21, SENP6, TWF1, CD63, LARP6, DGKE, VPS37A, CCDC169, RIOK3, TAB2, ETF1, NPIPB4, APPBP2, NSMAF, ADM2, PSAT1, ZFC3H1, YY1, SRGAP1, METTL5, SRP9, TBC1D15, TSC22D3, DNAJC8, ZBTB25, SNX17, CHD1L, DYNC2LI1, CEP57L1, NT5C3A, HERPUD1, EEF1A2, PHACTR4, GTF2H3, NEMP1, MDC1, ANKRD11, PTGR2, CCDC25, ADAMTSL4, TMEM116, UBR5, GNL2, WDR45B, SPAG9, ATM, TSEN15, WEE1, PSMG1, OSBPL6, PKN1, CPNE7, MIA2, LIAS, CHMP3, POU6F1, TRPM4, C19orf44, PPWD1, GOLGA6L9, TMF1, C9orf72, ODC1, SH3KBP1, PIGL, SEC61A1, MDM2, RPF2, RLIG1, PCK2, DNAH14, SMAD4, ZNF768, KLF7, SARS1, CSNK1A1, UBE2G2, PITPNC1, TCF20, GOLT1B, BRAF, USP8, PTER, ATG12, STARD7, MORC4, SMURF2, INTU, RPL13A, PYGB, SLC12A6, RHBDD1, BDH2, CDK6, RNF41, NHSL1, RILPL1, LARP1, TCF12, CDK16, NCOR1, LDAH, TRIM25, RTRAF, ATP5F1C, ZNF23, GK5, IGSF8, MEPCE, IDH1, DRC8, RAD17, CNOT1, PRELID3B, EIF4A1, CUL9, PHGDH, CCDC90B, PDPK1, CLCN5, DLX1, MYO1B, KCNG1, RPS27, USP48, KCNMA1, LTB4R, ERRFI1, BLTP3B, PARP8, MTA2, EIF2B1, RNF115, SPIDR, STX18, PTP4A2, TXNRD1, ROBO3, CDK5RAP3, KLHL5, AHCYL1, ZNG1F, SCAF11, BNIP3L, LRRC27, ZNF587, BLTP2, ATXN7, ZCCHC7, SHC1, XPO5, GLG1, TFDP2, NOP14, MAT2A, WDR33, NAP1L1, ZNF721, RNPEP, SKIL, ANKMY1, HMGN1, TMEM192, KDM4C, ATRN, GPHRA, MTIF3, DUS4L, ANKRA2, NCOA3, PITPNA, KLF16, PPRC1, ABCC3, WAC, MRPL42, JADE3, ABI3BP, TMEM126B, XBP1, PAXBP1, SYT7, FBXO4, RNF7, DUSP12, WDR41, ISCU, PRPF38A, ZRANB3, AKNA, E2F5, CLASP2, PTBP3, PPM1K, FYN, TIMM17A, RC3H2, ZNF800, RBM48, KHDC4, WDPCP, RNF138, TOP2B, STYXL1, TP53BP2, GPC1, MME, SETD5, NSD3, SLC25A28, THOC1, MKLN1, TUT4, RRM1, PFDN4, RCOR3, SLC25A46, ZNF83, PTPN13, USP3, CALM2, COPA, CEP152, MNAT1, ITGA5, FBXL13, BCL2L2-PABPN1, TIMM44, ADAT1, BTF3L4, DDIAS, WASF1, RNMT, CMSS1, DENND4A, RHEB, STAT3, TBC1D8, ANKZF1, USE1, NEK1, TAMM41, NNT, EEIG1, ZNF706, AIRIM, PABPC1, CRCP, GCLC, TRIM27, INTS2, RNF19A, RFFL, CTC1, NECAP1, TTC17, DMXL1, ELMOD1, PAWR, GPT2, FAM193A, ELAPOR2, TADA2B, GON4L, FMN2, GPR108, NQO1, PPFIA1, TFG, PPP1R26, OR51B5, PSAP, L3HYPDH, TAF4, TRIB3, VTI1A, FAM149B1, AHCTF1, PIK3R1, FTH1, DIAPH2, STN1, ZSCAN9, UBE2Z, OGA, CMTR2, GEMIN4, CDK19, JDP2, SORBS2, RBBP6, ZNF292, CD55, ELOB, NUPR1, C17orf58, DUSP6, SMG7, RRP7A, SNX2, ABCF2, TASOR, ZZZ3, VEGFA, ZHX3, BIVM, PJA2, PCNX2, IFRD1, ALPK1, IFT52, SINHCAF, PEMT, IARS1, SMG1, ZNF655, SLC25A6, IREB2, TMEM183A, CAAP1, ORC6, PRKAG1, SKIC8, UFSP2, IL13RA1, SPPL3, ZNF385D, BKGD, CORO1C, KLHL12, AHCY, OLA1, SHMT2, PHKB, DEK, HIPK2, MXI1, KDM5A, ZNF33A, CSMD1, MTMR4, BRAP, NIFK, AK2, SLC25A37, ALKBH3, CPEB4, CEP95, PTPDC1, EMC2, RAI14, CLIP1, MYC, WWP2, GUF1, TATDN1, NOL7, AGO3, NARS2, NBPF8, TRIO, TCP1, IL20RB, RIPK2, COBLL1, RNF217, ARMCX6, SLC7A11, ATXN10, SF3A2, ZMYM5, IFT25, UBE3A, UTP6, FAM76B, PRMT5, NBR1, WDR35, UQCRH, IPO4, RPAP2, ADGRG2, NFXL1, COA8, IPO9, DKC1, SPTLC1, ARHGAP5, ZNF343, NPIPB3, CHMP2A, SLC25A36, ATXN3, GDAP2, NPIPB12, SEL1L3, SDAD1, MLXIP, GTF3A, MARS1, CAPN2, CSNK1E, ADAMTS6, DCLRE1A, TANC2, COG1, ZNF84, SAFB2, RPE, LANCL1, RPL22L1, KIAA0319L, ELP3, N4BP2L2, ZNF639, NPIPA7, IGF2BP2, MAP7D3, PRDX6, ATP5F1E, FAM135A, SIL1, EIF4G3, FASTKD3, TUBE1, IK, ANAPC4, PEX1, FAR1, DCUN1D4, LZTFL1, SEC24D, TBC1D5, LRRC49, DDIT3, NQO2, CALCOCO2, OSER1, IFT57, ADAR, METTL22, ARIH2, ZDHHC17, COPS5, CDC42SE2, TPT1, WSB1, SNRPA1, CBLB, MGST1, GFPT1, OSBPL8, NBPF12, SF3B1, CARS1, SKIC3, HPS5, LRRC8D, NAE1, SPIRE1, MKRN1, RWDD2B, ITSN2, NAA25, NCAM2, DDRGK1, PMS2, CAMKK1, APP, FBXW8, ZFAND1, HACE1, NRCAM, MARF1, LMO4, ZMYM2, XPOT, C5orf22, TAF1A, FNDC3B, SKA1, TVP23C, ICA1L, RMP64, NFE2L1, AGAP1, BCAT1, UBE2K, BEND7, TARS1, MTHFSD, FAM120AOS, FYTTD1, ZNG1B, CCDC59, FLNB, CYP2R1, PES1, PAIP1, SFSWAP, ZBTB38, NBPF11, CWF19L1, EXOSC8, CCPG1, FERRY3, MFF, BIRC2, EIF1, CASK, MYO9A, FLRT1, ADAT2, CCDC124, ZNF770, MXD1, MARCHF1, SLC41A1, COA1, GLRX, RFC5, ACAD11, TRA2A, DRAM2, FAF1, CLK4, ANKRD12, SEPSECS, KLHL29, GTF2H1, DZIP3, XPO6, IL1RAP, LAMC1, ZRANB2, KIAA1958, PDZD8, PAM16, ADI1, FNBP4, PSMA3, PKD1, MSTO1, MBNL2, OCRL, SEC22C, KMT5B, EXOC3, TRPM7, PCMTD2, SLTM, ZNF181, AIG1, ANAPC16, B4GALT4, FBL, NPLOC4, ZNF274, LRRC37A3, AP1S1, UNC5B, PCGF5, THRAP3, HSD17B4, MMP2, LETMD1, RPL29, ZNF326, ICE2, RTCA, UACA, RPRD1A, IL6ST, POLR3C, GPCPD1, TIMP1, ZC3H8, ANAPC1, SLC7A2, IMPACT, SUPT6H, CDC42BPA, CSAD, RPS12, OXNAD1, UBA6, DMTF1, ZC3H14, CDH13, PPP2R5E, PHF10, RALGAPB, CAMSAP2, ZNF554, NPIPA1, SH3BP2, TMEM184B, GOLGA8N, MARCHF5, GOLM2, PDLIM3, CMIP, PTPN12, MCMBP, SENP1, SQSTM1, PYGO1, ZNF761, RPS6, FRA10AC1, FADS3, TARBP1, VPS41, SDCCAG8, NBPF1, THEM4, TMEM182, NKTR, DYNC1LI2, TMEM150A, ERI1, ZMYM6, CASP2, NBPF9, SMIM15, VPS28, HYOU1, CDC37L1, MSH5, PXK, MAP2K5, R3HDM2, YWHAE, NOP53, SUB1, RSF1, PHF21A, TRIM8, RETSAT, LONP1, AMZ2, TUG1, CCDC66, CTDSPL2, NAV2, KCMF1, U2SURP, ST13, NPEPPS, ANO6, PARP6, AK6, MRPL32, PCNP, GTPBP2, VPS13C, ATP1B3, RRAS2, R3HDM1, SLC6A6, UPP1, DCLRE1C, PIGA, CHAMP1, TATDN3, NAA30, CHD1, COL6A3, SENP5, DTWD1, LUC7L2, CEP83, NCOA1, ANKHD1-EIF4EBP3, LAMTOR3, MON2, FYRD1, BEST1, RBCK1, CCNG1, METTL15, PDCD4, ZNF197, PTPRM, SHPRH, CYLD, NBN, CBS, ARID4B, TMEM165, RHNO1, BTAF1, KRR1, HSD17B12, WDFY2, PGAP1, ZBTB37, DYNC2I1, GTPBP10, BBS5, ALDH3A2, PER1, PDE8A, FRMD4B, FAM228B, XPO1, LEMD2, INTS6, RNF146, AKR1C2, CHD9, SUPT3H, PABPC1L, ANKRD42, CEP70, NEBL, DRC4, OTUD4, AZI2, OXCT1, VHL, STRN, WDR27, RAP1GDS1, INTS10, CENPU, EIF3J, HAUS3, ACP6, THAP6, PRCC, HTRA1, GOLGA8B, RPL32, OGT, WASHC4, TPD52L1, TRAPPC8, TOM1L1, TRAPPC13, RCN1, UBAP1, ZBTB44, KANSL1, WDR45, EIF3CL, RBM6, PPP5C, KDM1B, YARS1, PUS7L, GCFC2, PIAS2, RSKR, URI1, EXOG, PCM1, B4GALT7, KLF3, AFDN, PAPOLA, HTRA3, DCTN4, TIMM23B, PNN, SCAF8, UGGT1, FAM204A, MRPL3, CAPRIN2, PDCD5, ANXA1, MTHFD2, CTBS, ATMIN, BRD10, PHIP, RNF24, AGFG1, CLK1, SLC38A1, REV1, ABLIM3, STK24, ASCC1, NAPB, SBNO1, ANKRD36, PTPRG, NUCB2, TMEM254, DHFR, DDX18, UIMC1, MTRR, ANXA4, NOL8, ARHGEF2, TFCP2, ENPP2, INSR, TMEM267, DOCK6, FBXO25, CCSER2, TIPARP, IFT74, AJUBA, KDM3A, U2AF1L4, RAB3GAP1, LTA4H, VPS13A, EIF4G2, KIF1B, PPIL3, PCYOX1L, KIZ, NCAM1, STIM1, SLC6A9, ZNF766, PDK1, CEACAM19, KATNBL1, CRAMP1, OARD1, PWP1, RNASEH2B, MTR, AKR1C1, CLDND1, SMARCC1, SPRY4, MRPL10, KLHL2, ZEB1, UBXN6, RANBP17, GOLGB1, TMBIM6, RPL17, SET, RNF2, IL33R, GK, SENP3, STX16, INTS3, SDHC, MTREX, RIOX2, THUMPD2, PRPF40A, CREBRF, RASSF8, HP1BP3, N4BP1, ENTPD4, LARS1, PHYKPL, TP53BP1, TTF2, G6PD, ATXN1, FMR1, ZNF182, FAM86B1, CYFIP2, CHMP5, BRD2, CXCL3, RNF114, ZFP69B, STEAP2, CARF, TRIM39, ZNF277, NOMO3, ACTL6A, PTPN4, UBE2D2, TCEA1, CDK2AP1, LRRC37A, DYM, SNX8, ERFE, ZPR1, TPR, RALGAPA1, RPL4, RPS28, NUCB1, TEAD1, ERAP1, USP4, MINDY4, TAX1BP1, ZFHX3, RABL2A, SATB1, MTHFD1L, PRKD3, CSNK2A1, DDX10, CLPTM1, DOCK5, CFAP69, SMAP1, USP13, STK36, HLCS, PGAP2, MARK3, FSAF1, USP36, AP1AR, IFT38, RUFY1, MPHOSPH9, INTS7, BIN3, CTSD, ASCC3, SRP68, GDF15, PHC3, TENT4B, ZNF322
Column: DataSheet4.xlsx-TR-57_GO_UP-Transcripts_Used
Caption: Click here for additional data file

Genes (778): TMBIM1, SRSF1, OBSL1, UBR3, MRPS12, NCLN, TEDC2, SBNO2, GALNT1, PLOD2, DUT, DMAC2, FAM114A1, FURIN, PI4KA, DHX30, ANAPC15, R3HCC1L, SCARA3, FOXJ3, COX7A2, CDH6, NUDT2, RCE1, CADPS2, CDA, TTK, ATG4D, TMEM45A, ARHGEF17, ROS1, ATP5MC1, RANBP1, SLC35D4, SDF2, PAQR4, EML4, ACTG1, KIF23, NAA38, RABEP2, ALG1, TMUB1, ATP11C, MAGEA12, HPS3, DNAJB5, EPHB6, CLPTM1L, DOT1L, ITGB5, TINAGL1, PRMT7, BAD, COPS4, ST3GAL5, TUBA1B, EIF2AK4, GBP2, NETO2, CNP, ZDHHC20, ZNF317, PSMC3IP, MT-CO1, DDR1, ECSIT, GNA12, TMEM135, MEX3D, SLC8A1, MT-CO3, NOL12, AURKB, FASN, PGRMC1, BRSK2, PLEKHA7, DUS4L-BCAP29, UHRF1, SYNPO, CSTF1, CTNNAL1, RSBN1L, CEMIP2, IGBP1, TSC22D2, SHROOM1, ODC1, MICB, SSU72, LIMA1, CHMP6, CBX5, TRIM5, STMN1, PPP4R1, FBXW7, LSS, RFX5, GBA1, SEMA3F, MCAT, POFUT4, BCCIP, DNM2, KHDC1, MSRB3, DDIAS, EIF4E2, HASPIN, KIF20B, KLHL13, GABPA, WDR81, ANO10, SUMO2, AKAP12, MANEAL, ACLY, C19orf47, KDM3A, CRELD2, PSEN2, RFC4, SUPT4H1, TMEM14B, SLC35F2, EXO1, TMEM39B, BAZ1A, BIRC6, RCC1, SRRM3, CASP7, PHLDB2, RUSC1, ACACB, CCDC107, PLPP1, TRAPPC1, FDXR, ORMDL2, MRPL9, NONO, COTL1, DIO2, ERG, TFIP11, SEMA7A, SHROOM3, STK17A, TMED7-TICAM2, PCDH18, ZNF207, CAVIN3, PPP4C, TMT1A, MEIS1, STXBP4, TGM2, IL1R1, SMIM12, CALM3, ATP2B4, F3, PLAC8, TRIM29, FIGNL1, DNAJB12, FOXM1, SNRPD1, CIC, ATPAF2, PKNOX1, PEDS1-UBE2V1, TRAM1L1, TMPO, MAPK3, ANK1, CALR, AOPEP, NEK2, SLC35E1, UBAP2L, MED21, PEG10, CANT1, HCFC1, PTDSS1, ZNF48, EPB41L1, NDUFA5, ZNF75A, TMEM248, LRRC45, XRCC3, PAG1, PCNX3, PPID, TGFB2, PTPN22, LIG1, HYAL2, DCBLD1, ZWILCH, CLUH, CRAMP1, CSK, CCAR2, MRPL4, SACS, IL17RA, SRRT, LPIN1, EPG5, SLC52A2, BCL2L2-PABPN1, RPL27, MELK, MAGED1, SNCA, MRPS24, NSUN2, NUP54, PIF1, ASH2L, ATP1B1, KCTD10, DPP3, LACTB, ARHGEF39, H2AZ2, CRYZ, BCL7C, TNFRSF21, STARD3NL, SCAND1, MKI67, TTYH3, NFRKB, NDC1, CD164, OGDH, DNMT1, ANXA8L1, DAB2, ACTB, PTPRC, TNFRSF1B, MED6, MYDGF, RIC8A, HNRNPF, LMNB1, ST6GALNAC6, RGS3, ACSL3, CYB561D2, PBX1, MRPL34, TPM1, ITM2C, CASP3, BUB1, DGKI, ANLN, RAET1E, U2AF2, AMD1, MPDU1, MAVS, ERC1, ARHGEF10, CNN3, PHAX, PAK1, SLC9A3, MEN1, PHLDA3, GPM6B, CENPF, PGAM5, TRMT112, H2AX, ATXN7L3, PTMS, NPC2, LSP1, RFWD3, TMEM51, DNMBP, SMTN, UBE2S, RBM12, CYB561A3, ST3GAL6, TMEM177, CCSAP, PRPF8, RASSF4, LY6K, MPZL1, RACGAP1, HNRNPAB, CYC1, SIRT6, ESPL1, ZWINT, MCM2, TM4SF1, TRIM47, OSBPL5, BAG1, DHCR7, ACACA, TOR1AIP1, NUDT16L1, PRKCD, NDUFS3, RRM2, MMAB, HSBP1L1, PPP2R5D, ANXA8, GDF11, MYBPC1, CENPX, ISG20L2, PHTF2, TMEM9B, INCENP, NEXN, NMT2, SPAG5, DCTN2, DOCK9, ZC3H4, ZIC1, PLSCR4, UNG, PIM2, RCC1L, GAS2L1, KHSRP, ARVCF, NCAPH, AXIN2, CXXC5, PCDH7, ZDHHC16, FANCL, HELLS, CMKLR1, LFNG, TUBA4A, KRIT1, HMGB3, TPST2, EMC8, SLBP, PML, WDR76, DDX46, RPS6KA4, SLC2A8, RDH11, KREMEN2, LIMK2, PHF19, SMARCD1, ANKEF1, PCBP4, ANKRD13D, CEP78, LIFR, TUBGCP5, TNFRSF12A, CASP10, SC5D, ALKBH4, GRB2, SEMA4F, SLC39A10, MICALL2, ISOC2, HDAC7, CISD2, IFNGR1, SPHK1, MASTL, DDX47, KNL1, CASP8AP2, IDI1, KIAA1671, HSPG2, ACKR1, SLC14A1, TLCD3A, MAPDA, NREP, SLC39A3, THOP1, SIRPA, PHF6, MBNL1, MRPL33, HYI, UBE2V1, TECR, AMOTL1, PMEPA1, ARHGAP21, KIAA0930, STOML1, LONRF1, PLAUR, LRRC20, SIPA1, TMED4, NDUFB10, MBOAT7, SMAD6, RNASEK, MVK, FRMD6, HMGCS1, TMEM132A, TOMM40L, SREBF1, GCNT1, SZRD1, TTI2, TUBA1C, FIRRM, ATP5MC3, LRFN4, VCP, HNRNPM, LDHA, SMARCA1, SNRNP35, TCF19, CHD4, TLR4, RAB34, COMMD9, TMEM106C, RFLNB, ATP8B3, PUSL1, PRORP, RASSF5, PTGS1, SELENOT, CDH18, HEG1, FAABTP, CHRNA5, FMNL2, PAM, APOL2, EFEMP1, GMNN, CD81, STX10, NSMCE2, CYP51A1, JARID2, MECOM, TMCO1, KHDRBS1, KLF6, METTL13, CSTF3, CD276, OPN3, SLC2A6, ALDH18A1, CCNB1, MSMO1, FGFRL1, SLC4A3, UQCR10, SEPTIN9, MYO18A, VSTM2L, CIP2A, INSIG1, FADS2, GDPD5, AURKA, SYNGR2, SIGMAR1, GRWD1, EGFLAM, TLE2, SLC4A2, RNF167, HNRNPR, CD151, PNKD, CPA4, USP5, ITGBL1, COX16, PRP4K, SERGEF, PPP2R1A, RPTOR, CUTA, MYL6, JUND, ANXA6, ANK3, RDX, GORASP1, PALS1, CAV1, ZBED1, FASTKD2, SNX25, PISD, RCC2, TBX2, DDX39A, DAG1, PRC1, MBD3, SPATA33, EVI2A, HMCES, ACSL4, GAMT, BCKDK, SMPD4, TK1, MAP7D1, EI24, INF2, PTMA, MAGI3, RECQL4, CPSF1, NHERF2, SNX21, PPIL2, WDR1, RAB40B, KIF18B, PMF1-BGLAP, PTPN23, MRPL51, KDM1A, TARS2, CUL2, TSPAN3, UBE2T, GLYR1, ELAC2, DNM3, CELSR2, CTDSPL, RPS10, IP6K1, NUP62, HMGN3, ADGRB2, CCNE2, ACTR3B, BICRA, BDP1, TMEM69, MREG, SYDE1, TMEM201, PARPBP, NUF2, KANK2, RSU1, DNMT3B, PPP1R8, CFL1, DDX23, POLA2, CDK2, GDA, HMOX2, RHOC, SSNA1, PON2, TMEM11, TXNRD2, ATP5MF, TBX3, ESRRA, ARHGAP22, MCM10, SPC24, DHRS7B, CHST12, SLC46A1, NAB2, NT5E, PITX1, AK1, ANO7, CDK5RAP2, SLC25A1, ELOVL6, SNRPB, RADX, TMEM237, CHRM3, CALHM2, PIMREG, SDHAF2, RAVER1, MT-CO2, LRR1, SON, DIAPH1, STEAP3, CSE1L, MTCH1, TOMM6, NKIRAS1, RASSF7, SKA2, TENM2, ZDHHC3, MCM9, TNFAIP8, NSDHL, UBE2E3, CD9, BCL2L12, COMTD1, TONSL, VGF, DENND2B, NCAPH2, EVA1A, PRR5L, HSPH1, CD58, ZNF92, TIMM21, STRAP, RFC2, PITX2, BTBD6, SGK1, MCM5, EXOSC2, TCF4, CSPG4, DTNA, TAOK2, SPAST, SKA3, PDGFC, ZFYVE19, SLF1, RAC3, EBP, LIN9, CASZ1, PUF60, ERBB2, LPIN3, GNAI2, SPAG7, CARD10, MGP, BLOC1S1, CD82, PTGFR, ARID5A, MUC1, FAIM, NAV1, NRM, FAT1, EIF4G1, ADCY3, DCAF6, BANF1, ATP6V0A1, PLEKHM2, MTFR2, S100A4, PCDH9, APH1A, KIAA1191, HMGCR, C19orf53, NPTN, BIRC5, TFDP1, CD99L2, EIF4A3, SCNN1A, MT-ND6, ACOT8, MYBL2, PHLDB1, MAP4K2, MVD, TPM3, PCOLCE, NCAPG, GPSM2, TERF1, B4GALT2, DHX35, DNM1, MAPK8IP1, TEX264, CIAO2A, VCL, PTPMT1, ATP5F1A, SYT12, CCNC, MXD3, CDC42, H2AC6, ITGB1BP1, NDFIP2, LPCAT3, ADD3, YIPF5, CD320, MRPS7, PKMYT1, ELOF1, POLR3H, PSRC1, STARD4, EXT1, AP1M1, ARHGAP17, PLCB3, NRBP1, SMARCD2, RPRD1B, SNRPD3, EMP3, SLC39A1, SHMT1, ERLEC1, TBCCD1, FLOT2, CLSPN, FANCG, PLXND1, CASP1, SLIT2, KITLG, ZSCAN29, ARHGAP45, ATP13A3, CACNB3, CDC123, POLE3, SNRPC, TEAD2, TNFRSF11A, LLGL2, MAT2B, TMEM109, FDPS, CLDN12, TRAPPC3, HFE, PRKAR1A
Column: DataSheet4.xlsx-ONC201_GO_DOWN-Transcripts_Used
Caption: Click here for additional data file

Genes (37): TMEM177, MT-ND6, UQCR10, CYC1, ECSIT, MRPL51, SLC25A1, MRPL4, ATP5MC3, NDUFB10, CNP, TMEM11, NDUFA5, ALDH18A1, ATPAF2, TMEM14B, PTPMT1, MT-CO1, SNCA, ATP5MF, MT-CO2, ATP5MC1, RCC1L, ATP5F1A, MRPS24, MRPL33, COX16, MRPL9, PISD, PSEN2, NDUFS3, FDXR, MT-CO3, MRPS7, MRPS12, TIMM21, MRPL34
Column: DataSheet4.xlsx-ONC201_GO_DOWN-Mito_inner_membraneProteins
Caption: Click here for additional data file

Genes (982): CUL2, PDZD7, TRAM1L1, POLR1G, PSEN2, HSPH1, WASHC2C, MSRB3, COMMD4, EMC6, MICU1, MTG2, DCBLD1, EHD1, MICB, CAMK2G, TMT1A, MRPS24, STARD4, GSKIP, SLC39A13, SDC4, AKT1S1, CYP51A1, ACLY, GLMP, SURF4, ABHD6, REEP4, PNKD, CHMP6, RADX, PYM1, PML, NSUN2, CYB561, MIEF2, DNM3, PBXIP1, PRPF8, EIF4G1, TMEM11, RAB35, PCBP4, TINAGL1, VCP, RAET1E, AP1B1, PIGX, HYAL2, TMEM107, ACKR1, TMED2, PCDH18, KREMEN2, TMED4, NOC2L, ANXA8, TMED7-TICAM2, SLC39A3, URGCP, MREG, CISD1, TMEM135, MDM4, PAM, SMAD6, SLC25A4, HNRNPAB, CBR1, KHDC1, APH1A, TCF19, STK25, NSDHL, MT-ATP8, SPAG7, CCT7, ISOC2, SCARB1, DUT, HDAC7, PPFIA3, HSPBP1, MAPK7, PPP2R1A, SLC39A10, DNAJB11, CSKMT, EGFLAM, PLCG1, SPHK1, TCF4, CDH24, CPA4, CTNNAL1, FDXR, ANLN, B2M, MMAB, TSFM, LRWD1, PIGQ, ENY2, DGCR8, SEMA3F, CTDSPL, AP2M1, FAABTP, REX1BD, ACTG1, CMKLR1, PRDX1, APEX1, NECTIN2, CD151, LARS2, KITLG, H2AZ2, NPTN, BUB1, ELOF1, SLC2A1, VANGL1, PAFAH1B3, LPCAT3, PSMB10, CCDC88C, RNF130, PRDX2, NUDT2, SLC35F2, LRR1, RTN2, TLR4, DRAP1, ST6GALNAC6, TOR3A, EVI2A, HES4, FZD6, SLC12A8, TOMM40L, PTBP1, ZCCHC10, ACACA, SYNGR2, PIM2, ZWINT, TMEM201, ABHD17A, INF2, MEN1, DDR1, MYL6B, PBX1, RRN3, PRC1, OAZ2, ITGB1BP1, PHLDB1, OXLD1, SPNS1, PLEKHJ1, MGAT5, SLC41A3, LZTR1, TNS2, RASSF7, SFXN5, DNM1, SACS, ATP5F1A, HLA-E, HMGN3, SLC39A8, WFS1, SNCA, AURKB, NCAPD2, USP5, CCNF, MCAT, HSPB1, UROD, PTPRS, TSPAN17, TMEM50A, MRPL34, PEG10, DYNC2I2, ELAC2, PLXNB1, TRMU, SHROOM3, HMGB3, IL17RA, PPA1, H2AC6, ZMYND19, HCFC1, LSM6, RCC1L, DDX39A, DEDD2, PAQR4, PON2, ACTB, CEMIP2, CDK9, NAXE, DDOST, MXD3, PTPA, ATXN7L3, HOXC9, CBX3, TRIM29, PRR14, CALM3, INCENP, HMG20B, H2AX, KCTD20, CD276, RHOT2, LMF2, TROAP, TMEM143, ACTN1, ASB8, PAG1, CAPN1, RGS3, SEMA4F, PIH1D1, PRP4K, DNAJB5, RFC2, ZFYVE19, PHF1, SZRD1, ESPL1, FDFT1, TMEM177, CSE1L, SCNN1A, MRPL33, GDF11, PLK1, RBMXL1, OBSL1, CDK11A, CPOX, CASZ1, CSTF3, PLPP2, ECSIT, PELI3, STT3B, LMAN2, AKT2, DIO2, ZDHHC16, GRWD1, TCAF1, MT-ND1, LRRC45, MAF1, PLOD2, CENPX, ORAI1, LAMB3, ACAA1, BAD, ORMDL2, PTMA, DEF8, LAMTOR4, MAP7D1, CDAN1, SMPD4, UBAP2L, MT-ND4, ST3GAL5, PHLDB2, ID3, ELOVL6, CMTM3, ZDHHC3, AXIN2, PSMC3, MGAT1, CDCP1, KCTD10, MAPK8IP1, BANF1, GBA1, TONSL, GAGE12F, AKAP8L, NABP2, BAG3, HDAC10, FRMD6, HSBP1L1, DGAT1, JPT1, SNRPB, FKBP2, SCAND1, PSMG2, ITFG2, PTTG1IP, NFS1, TSPAN4, PPT1, IRF7, SHMT1, PLD2, METTL13, YJU2B, FASTK, LACTB, PPP1R13B, SPC24, RPLP2, NLGN2, SLF1, PALS1, LIMK2, CDC25A, ARVCF, CRELD2, HS2ST1, SLC2A6, TGM2, C1orf35, MTX1, CCDC85C, EXT1, DOT1L, POLR2E, MEF2B, FDX2, USB1, TRAF7, ACSL3, MON1A, MINDY1, PLPP1, COPS4, CD320, DBF4B, VCL, PHF19, GRPEL1, CHID1, CLASRP, WLS, CAPZA2, MAN2B1, RCC1, LPIN3, CUEDC2, TARBP2, AP4M1, TUBA4A, MUC1, EPHB6, KIF18B, CACNB3, GUCD1, USF1, DBNL, JADE2, CAVIN3, ACACB, CS, ILF3, INSIG1, LCMT2, PAK4, DKK3, ARMC6, ZNF174, CADPS2, CNN2, SYDE1, PTGS1, PKNOX1, MIF, ERG, FSTL1, BIRC6, PUSL1, SLC8A1, GCNT1, RRP1B, MAGEA12, CLPB, ZNF394, MEIS1, CCDC80, SLC27A3, ELP6, FDPS, NT5E, TNFRSF21, MVD, MT-ATP6, TRMT112, DCK, GABPA, ATOH8, TRMT10A, COX7A2, U2AF2, PEX16, COMMD9, CYB561A3, MAP4K2, TSPAN14, HNRNPF, MVK, SPACA6, ATP6V1D, SH2B1, HSPE1, CCNB1, UBE2C, MBD3, ANK3, ATP5MC3, RIN2, USP11, EDF1, UNC45A, TRIP6, TPRN, PCOLCE, TRAPPC3, TM4SF1, RNASEK, SLC19A1, CARD10, DHX30, GPANK1, TLE5, KIF23, DMAC2, CRYZ, ARPC1B, KCNIP3, ST3GAL6, MT-ND3, TARS2, GORASP1, EBP, DONSON, SLC2A8, CORO1B, SCAP, ATG4D, CAV1, SLC14A1, NDUFA2, BCL2L12, NT5DC2, S100A4, TRAPPC1, SCAMP2, AHDC1, MRPS12, PUF60, CCHCR1, EVA1A, ZDHHC8, NRBP1, EIF4E2, DNMT3B, GALNT14, MCL1, CELSR2, SLC10A3, ELOVL1, MPC2, NRDE2, LIMA1, ERI3, LPIN1, MT-CO3, FIZ1, VIPR1, RIPK4, TENM2, NPC2, CALD1, TMPO, SLC46A1, OPN3, MYO18A, CDH6, ARHGAP19, PAIP2, UBAC2, FSD1, CALR, KIAA0930, SNRNP70, CKLF, SYT12, CUL1, LY6K, EXTL2, FLOT2, VAC14, SDC1, MPP2, RABGGTA, ABHD11, SSH3, CPSF1, STX10, GSDMD, ZNF281, GMFB, RPS2, CYB561D2, TUBA1A, EMP3, ARSJ, ZFTA, SSNA1, PSD4, CLCN2, RFLNB, FAT1, GPAT4, SLC17A9, RPL27, CALHM2, AKAP12, CA12, LSP1, ADGRB2, AAR2, ITGBL1, UQCC3, EYA1, C19orf53, ABCB9, ACAP3, LLGL2, SLC37A4, CASP3, MFN2, PLXND1, BDH1, TSPAN3, CARHSP1, HMGCS1, DNMT1, PLAUR, NCAPH, CFAP119, RMI1, MGP, BCAP31, PDE12, IFFO1, NEXN, DDX54, NDUFC2, BID, IRF3, BAG1, EXOSC2, STUB1, RGS12, PLA2R1, NDFIP2, RPN1, GTPBP6, CEP164, COPE, KHK, THOP1, CFAP157, PIF1, SIRT6, TERF1, RALY, ANAPC15, CIC, TOMM40, SCYL1, GAS2L1, TBCD, LSS, DCAF1, RBM12, CCDC107, RASSF4, CNP, TPGS1, SBNO2, TTYH3, SMTN, JMJD6, PLCB3, PKMYT1, ARID5A, RABEP2, PFDN6, RPS9, NUDT16L1, TK1, MTCH1, CMBL, TMEM248, VSIG10, PISD, MRPL28, RECQL4, CANT1, MAGED2, ANXA6, PRKAR1B, DTX2, KDELR3, FBXW5, SPAG5, BCAR1, CARD9, CDC123, EIF2AK1, DGKZ, HDHD5, ARHGEF19, SGK1, IFI6, SMIM12, MRPL24, SRRT, NIBAN2, CD99L2, UBE2T, NRM, ACSL4, SH3BGRL3, NTMT1, EPB41L1, MCM7, COMTD1, TNFRSF1B, STARD3, TIMP2, RFX5, PCDH7, PKP3, ANK1, RRM2, FBXO44, RPS10, TMEM106C, CTNNB1, UQCR10, SELENOW, TMEM39B, LDLR, MT-CYB, MT-ND6, CCDC24, ROMO1, TPM2, EMC8, ENTPD6, CSF1, DAG1, DENND2B, TMSB4X, ANKRD13D, ALG1, ZNFX1, PDGFC, SPECC1, GRPEL2, MBOAT7, PSMA7, IDI1, POLG, ATP8B3, CPSF4, PTPRC, TM9SF2, MRFAP1, UNC119B, TNFRSF12A, TMUB1, DNAJB12, HOXC6, SKP2, NEU1, CDC42EP4, NREP, SRSF1, GDA, ESRRA, BTRC, EHMT2, TP53, APRT, RANBP1, OMA1, GTF3C5, TRIM3, GPM6B, PA2G4, ITM2C, RNF167, SNRPD1, WDR6, NAGA, RBM14, UNC119, APOL1, HFE, CENPT, MKI67, CASP8AP2, TEDC1, RASSF1, ASB6, IGFBP6, NICOL1, SLC26A11, TMA7, SURF6, COMMD5, KHSRP, DIAPH1, CLN3, RNF40, ZFYVE27, STOML1, ZCCHC17, LSM4, AP5S1, GDPD5, CDC42, YEATS4, SIGIRR, CSPG4, HASPIN, MANEAL, RPLP1, DDX23, ATG9A, NIP7, ADA, NCAPH2, PEDS1, SRRM3, ESS2, PLEKHG4, CENPF, VPS16, CHRNA5, CNNM3, ADRM1, NDUFC1, PRKCD, BAZ1A, RUSC1, RANBP3, PLEKHA7, ZBTB4, SLC38A10, ARMCX5, DGKI, SREBF1, CASP1, TMEM9, PLS3, PLSCR4, TNFRSF11A, PTMS, MRPL23, SNX21, IMPA2, ABCB8, BAG6, GSTO1, FASN, MAGED1, PIGS, NDC1, PITX2, TNPO2, AOPEP, MAN2B2, SGSM3, IMPDH1, PSME3, ATP2B4, MT-ND5, C18orf21, MOGS, TUBA1B, TPM1, SLC8B1, HNRNPA2B1, PPP4R1, PAXX, PPP4C, WDR18, HEG1, ADD3, LRFN4, KMT2E, CD82, VSTM2L, PSRC1, SNX7, TUBA1C, SYNPO, PCDH9, TPM4, MYL6, RAB34, CDH18, PPP2CA, CNN3, SLC25A1, TMEM132A, HMGB1, UBL5, PHLDA3, FOXM1, SCARA3, PRMT7, FASTKD4, OCIAD2, MRPL39, TPST2, SIRPA, DPP3, GGT5, SRM, ALDH18A1, SLC39A1, LAMP2, EFEMP1, TMEM69, DHRS4, HAUS4, BCKDHB, MEX3D, MAP2K4, DHRS7B, MICALL2, ANXA8L1, ATP1B1, NDUFA11, HNRNPR, ZDHHC5, REPIN1, LGALS3BP, HDGFL2, TLCD3A, USP2, LTBR, SERGEF, HEXB, KLHDC3, SLC25A32, DAPK3, TUBB6, PDLIM4, CLIC1, GPSM2, MFSD12, TPI1, PPM1F, PDAP1, NOL12, MYEOV, NAB2, ZDHHC20, KDM2A, CCAR2, FBXL19, TBCCD1, ROS1, GNB1L, ARHGAP45, JRK, HNRNPM, FURIN, ATP5MF, SEMA7A, APOL2, OGFR, CBX5, IGSF3, MAGEA2B, MYBPC1, PPP1R18, LIG4, STEAP3, EPHB2, DIDO1, CYC1, CDC20, NUP62, TFDP1, TEX264, PRSS12, INTS5, CCNO, TBX3, SNRNP35, MIMS1, BAIAP2, GOT2, LRRC20, DGCR2, RPUSD1, ERBB2, RPL19, MRPS34, BIRC5, UNG, CHST12, BRMS1, MEMO1, MT-CO1, OSBPL5, HYI, GBP2, ARHGDIA, CSTB, ZBED1, TXNRD2, GRB2, TAPBP, ACTA2, TEDC2, SPARC, AP1M1, CDK2, B4GALNT1, FMNL2, STOML2, MRPL36, RGL1, MCM3AP, RASSF5, AURKA, MT-CO2, RAB8A, POLR2F, EMB, PIMREG, QARS1, PSENEN, SPATA33, LAS1L, IL4R, NDUFS3, TEAD2, SEC62, MED6, SLC29A3, CD9, PTOV1, IGBP1, LAPTM4B, ATP5MC1, LIN9, FADS2
Column: DataSheet4.xlsx-TR57_GO_DOWN-Transcripts_Used
Caption: Click here for additional data file

Genes (78): VPS16, PEX19, RGS19, IQGAP1, EMG1, BACE1, CDC34, POR, NCKAP5L, DCK, TNIP2, UROD, CCND3, POLD1, TMEM50A, PDLIM2, HES6, TNS2, ZBED5, PPP1R13B, REXO5, TM9SF2, CYC1, CASP7, ATG14, UCK1, RPLP1, GNS, APAF1, HSPG2, PFN1, MRPS34, ATG7, ECSIT, NDUFA3, SSBP4, PRPF8, NOTCH2NLA, S100A6, UBE2B, SNCA, UMAD1, PSME4, PHB2, TLE5, AP2S1, GPSM1, ANKRD9, CAD, ZNF146, VPS51, ASPHD1, NUDT22, TALDO1, C8orf82, RPL41, GRK2, RAB40C, TUT1, CDYL, GNG5, RAB8A, TMA7, CBX1, TNRC18, LARP7, NDUFC2-KCTD14, APRT, ASAP1, SPACA9, RBM33, SPIN2B, SLC38A9, TARBP2, IRF7, TSEN34, MCRIP1, CUEDC2
Column: DataSheet5.xlsx-ONC201_GO_UP-SMIM29
Caption: Click here for additional data file

Genes (108): TNRC18, STT3B, GTF2F1, NIPAL3, PTPN11, NTHL1, HEG1, MCRIP1, AP2S1, GCLM, OTUD6B, CD109, MCM3AP, TET2, TLE5, IRF7, SLC26A11, CS, FUOM, NUMA1, SSBP4, DHX57, VGLL4, TOLLIP, NIPA1, SLC8B1, HSP90AB1, DEDD2, S100A6, ZNF146, WASHC4, PPIL2, PRPF8, ATG7, MAU2, ZFYVE26, SEMA3C, CNNM3, FBXL12, UMAD1, TM9SF2, IKZF2, TSPAN17, IRAK1, TMEM50A, RO60, IQCE, SNRPN, SLC35F6, C14orf119, DDX19B, VPS51, SEMA4D, SETDB1, PER1, TXN2, HYCC1, CDC34, GNG5, UBE2O, BMAL2, BUB1, XRCC5, JADE2, UCK1, TEX261, RRN3, ERCC6, PACSIN2, SLC2A6, PML, METTL15, CUL9, UGDH, JRK, PLEKHB2, GNS, HSPG2, KDELR1, ILRUN, RPL22, NEURL4, SEMA3F, UPF2, ATG14, NAA20, NUDT22, KMT2E, CDYL, PCSK6, CTPS1, RPLP1, ISY1-RAB43, PSMC4, NUP62, TMEM141, KRIT1, SWAP70, SLC35G1, MRPL49, TTYH3, PPP1R13B, POLD1, SLX1B, EHMT1, CDC40, PPFIA1, LAPTM4B
Column: DataSheet5.xlsx-TR57_GO_UP-TALDO1
Caption: Click here for additional data file

Paper: PMC10103842 (part 2 of 2)
